Paper: PMC8226253
Gene lists read by software from the paper's tables and supplementary files (Rummagene). Names were converted to human gene symbols, whatever the organism studied; row order is not kept.

Column: Data_Sheet_2.xlsx-Upregulated_DEPs-Unnamed_2
Caption: taken at 3-month follow-up. Full lists of the DEPs identified are provided in the **Supplementary Tables 1, 2**  Click here for additional data file
Genes (22): ACTA1 ACTG2 ACTN1 BPI CNN1 CYBB DES FGB FGG FLNA FLNC KRT77 LCP1 LTF MYH11 MYL9 SYNM TAGLN TPM1 TPM2 TPM3 TPM4

Column: Data_Sheet_2.xlsx-Downregulated_DEPs-Unnamed_2
Caption: taken at 3-month follow-up. Full lists of the DEPs identified are provided in the **Supplementary Tables 1, 2**  Click here for additional data file
Genes (106): AEBP1 AHNAK AKR1C1 ALDH3A2 ANK1 ANXA5 ASS1 ATP1A1 ATP2B1 ATP5F1A ATP6V1B2 CA2 CAPN2 CAVIN1 CD55 CFB CLTC COL12A1 COL14A1 COL1A1 COL1A2 COL3A1 COL4A2 COL6A2 COL6A3 CORO1C CPNE1 DCN DPYSL2 DYNC1H1 EEF2 EFEMP1 EFTUD2 EML2 EPB41L2 EPRS1 EVPL FAH FARSB FBLN1 FBLN2 FBN1 FSCN1 GANAB GLUD1 GNAI1 GNAI3 GNB1 GSN GSS HADHA HBA1 HMGCS2 HNRNPA3 HSPA12A HSPG2 ITIH1 KRT18 LACTB LBP LDHB LIPE LMNA LMNB2 LRP1 LUM MAMDC2 MAP2K3 MFGE8 MPZ MRE11 MVP MYH10 NIBAN2 NID1 NPM1 NUDC OGDH PAFAH1B1 PAICS PCOLCE PRKAR1A PSMB6 PSMD12 PYGB RNH1 RPN1 RPN2 RTN4 SELENBP1 SEPTIN7 SERPINB4 SERPINF1 SERPINH1 SFPQ SPTAN1 SPTBN1 SRM STOM TF TGFBI TNS1 TNXB TUBB4A VIM XRCC5
